Gene lists read by software from the paper's tables and supplementary files (Rummagene). Names were converted to human gene symbols, whatever the organism studied; row order is not kept.

Genes (565): AAK1, ABCA5, ABCC4, ABLIM3, ABRACL, ACHE, ACKR1, ACTR3, ACYP2, ADAMDEC1, ADGRA3, ADGRB2, ADRB2, ADSS1, AGO3, AHCY, AK2, AKAP7, AKR1C1, AKR1C2, ALCAM, ALDOC, ANKFN1, ANXA1, ANXA2, APBA1, APH1B, ARHGAP22, ARL6IP5, ARPP19, ATIC, ATL3, ATP1B1, ATP2B4, ATP6V1G2, ATXN1, B3GNT5, B3GNT7, B4GALT1, BAZ1A, BCAP29, BCL11A, BMP8B, BMPR1B, BOK, BRINP2, BRIP1, BTBD3, BTBD8, BUB1, BZW2, C2CD4A, C3orf70, CA10, CACNA1E, CACNA2D3, CAMK2N1, CAMTA1, CBS, CCBE1, CCDC126, CCDC184, CCDC88C, CCL19, CCNB1, CCNB1IP1, CCPG1, CCSER2, CD164, CD44, CD47, CD59, CD9, CDC42, CDC45, CDCA2, CDCA7, CDCA7L, CDH19, CDKL2, CDKN2C, CDT1, CECR2, CELF2, CELF6, CENPA, CENPE, CENPF, CENPH, CENPN, CEP152, CGNL1, CHD5, CHEK1, CHODL, CHRNA3, CHST1, CITED1, CLMP, CLSTN1, CLU, CMBL, CMPK1, CNKSR3, CNTN1, COL1A1, COL3A1, CORO2A, CORO2B, COX20, COX7A1, CPEB3, CPEB4, CPLX1, CPLX3, CPNE2, CRACDL, CREB3L4, CRIP1, CRIP2, CROT, CSPG5, CUX2, CXXC5, CYB561, CYB5R2, CYP2E1, CYP46A1, CYSTM1, DBF4, DBH, DDC, DENND1B, DHFR, DIPK1A, DKK3, DLC1, DLGAP2, DLL3, DLX5, DMD, DNAJB1, DNALI1, DNASE1L3, DNER, DNM3, DOCK3, DPP6, DPYD, DRD2, DSEL, DUSP22, DUSP23, DUSP3, DUSP4, E2F3, EBF1, ECI2, EDIL3, EFNB2, EFNB3, EGFLAM, EIF3B, ELAVL4, ELMOD1, ELOVL2, EMP2, EPB41L1, EPB41L3, EPB41L4A, EPB41L4B, EPHA5, EPS15, ERICH3, EXO1, FABP6, FAM13A, FAM174B, FAM241A, FAM43A, FANCD2, FAXDC2, FBXO9, FBXW2, FNDC5, FNDC9, FRRS1L, FRZB, FSD1L, FUCA1, FXYD7, GABARAPL1, GABBR1, GALNT14, GAP43, GCH1, GDPD5, GFRA3, GLB1L2, GLDC, GLIPR1, GLMP, GNAI1, GNAO1, GNG2, GPD2, GPR85, GPX3, GRB10, GSN, HECTD2, HECW2, HEYL, HIPK3, HK2, HLA-DPA1, HMGA1, HMGB3, HNRNPD, HNRNPR, HOMER1, HOXD10, HOXD11, HPCAL4, HPDL, HS6ST3, HSPA2, HSPA6, HSPD1, ICA1L, IGFBP7, ING3, INPP4B, IRF9, ITM2A, ITM2C, JAG1, JAZF1, JPH1, JUP, KATNAL1, KCNC4, KCNK10, KCNQ2, KCNQ3, KIAA0513, KIF15, KIF1B, KIF5A, KLF11, KLHDC8A, KLHDC8B, KLHDC9, KLHL36, KRT19, LACC1, LAMA4, LAMP2, LAS1L, LEPROT, LGALS3BP, LOC728392, LOXL1, LPAR1, LPCAT2, LPP, LRRC4C, LRRC55, LRRC7, LRRC75A, LRRN1, LRRN3, LRRTM4, LYST, MAD2L1, MAGI1, MAP1A, MAP1LC3A, MAP3K20, MAP4, MAST4, MATN2, MC4R, MCM10, MCM2, ME1, MICOS10, MIGA1, MINDY2, MND1, MPP3, MRAP2, MS4A6A, MTHFD1L, MTHFD2, MXRA7, MYB, MYC, MYCN, MYO5A, NAV3, NCALD, NCAN, NCAPD2, NCAPG, NEBL, NECTIN3, NEGR1, NEURL1B, NFIA, NMRK1, NNAT, NPM1, NQO2, NR3C1, NRCAM, NRG1, NRP1, NRXN2, NSD2, NTRK1, NUP210, NXPH1, ODC1, OGFRL1, OGN, OLFML2A, OPTN, ORC6, P2RX5, PACRG, PAICS, PALM3, PARP12, PCDH7, PCGF5, PCOLCE, PDE5A, PDGFD, PDLIM5, PEA15, PEAR1, PER3, PGM2L1, PHF11, PHF21B, PHGDH, PID1, PIK3CD, PIK3R1, PINK1, PIRT, PKIB, PKIG, PLAT, PLCD4, PLCL1, PLD6, PLEKHF2, PLPP1, PLPPR4, PLXNA4, PLXNC1, PMP22, PPAT, PPFIBP2, PPP1R1A, PPP1R26, PPP4R3B, PRDM2, PRKACB, PRKCA, PRKCB, PRKCZ, PRMT2, PRPH, PRR5, PRUNE2, PRXL2B, PSAT1, PSD2, PTCHD1, PTN, PTP4A2, PTPRF, PTPRH, PUS7, QPCT, RAB15, RAB18, RAB27A, RAB3B, RAB3C, RABEP1, RALGPS1, RAMP3, RAPGEF2, RASL10B, RASSF4, RBFOX3, RBP7, RCAN3, RDX, REEP6, RETREG1, RGMB, RGS3, RGS4, RGS5, RGS9, RHOBTB3, RHOC, RIMS3, RIN2, RND2, RNF11, RORA, RORB, RPH3A, RPH3AL, RPL22L1, RPUSD4, RRM2, RSL1D1, RUNDC3B, S100A6, SACK1D, SAMD9, SASH1, SCML4, SCN2A, SCN7A, SCN9A, SCPEP1, SDC2, SELENOM, SELENOP, SEMA3G, SEPTIN4, SEPTIN6, SEPTIN8, SERINC3, SERINC5, SERPINA5, SERPINB6, SEZ6L, SGCD, SGPL1, SGSM1, SHMT2, SIGIRR, SIX2, SKP2, SLC16A1, SLC18A1, SLC18A2, SLC30A4, SLC31A1, SLC31A2, SLC41A2, SLC66A3, SLC6A15, SLC6A2, SLC7A5, SLCO3A1, SLCO5A1, SNX10, SORBS2, SORCS1, SOX15, SOX6, SPARC, SRCIN1, SRR, ST6GAL2, STEAP2, STX7, SULF2, SV2B, SYBU, SYNM, SYT17, SYT2, SYTL4, TAF1D, TAFA5, TBC1D30, TCF7L2, TDRD7, TEAD4, TGFB1I1, TGIF2, TH, THRA, THSD7A, TIMP3, TLN2, TMCC1, TMCC3, TMEFF2, TMEM106B, TMEM107, TMEM131L, TMEM150C, TMEM158, TMEM255A, TMEM33, TMEM50A, TMEM97, TMIE, TNC, TNFAIP3, TNFRSF10B, TOM1L1, TOX2, TP53, TPM1, TPM3, TPPP3, TPRG1L, TRAP1, TRIL, TRIM2, TRIM36, TRIM71, TRPM3, TSHZ2, TSTD1, TTLL7, TWIST1, TXNIP, UBASH3B, UGT8, UHMK1, UHRF1, UNC5D, UTRN, VAMP1, VAMP3, VARS1, VAX2, VCL, VPS13D, VSTM2A, VSTM2L, VWCE, WSCD1, XKR4, ZBTB16, ZBTB20, ZBTB38, ZBTB46, ZBTB7C, ZC3H8, ZCCHC24, ZDHHC18, ZDHHC21, ZFPM2, ZFR2, ZHX2, ZNF226, ZNF365, ZNF423, ZNF436, ZNF518B
Column: oncotarget-07-58022-s002.xlsx-DEmRNAs-Unnamed_1

Genes (1342): ABCA12, ABCA5, ABCA6, ABCA7, ABCA8, ABCA9, ABCB1, ABCC3, ABCC4, ABCG4, ABLIM2, ABLIM3, ABTB3, ACADVL, ACAP1, ACHE, ACKR1, ACSL6, ACSM4, ACTN2, ADAMDEC1, ADAMTS16, ADAMTS17, ADAMTS19, ADCY1, ADCY2, ADCYAP1, ADGRA1, ADGRA3, ADGRB1, ADGRB2, ADGRG6, ADH1B, ADRA2A, ADRB2, AEN, AGBL4, AHCY, AHDC1, AHI1, AHR, AK5, AKAP7, AKR1C1, AKR1C2, ALCAM, ALDH18A1, ALDH1A1, ALDOC, ALKBH2, ALPK3, ALS2CL, AMH, AMIGO2, AMPH, ANKFN1, ANKRD18B, ANKRD29, ANO6, ANXA2, AOAH, APBA1, APEX1, APLNR, APOC1, APOD, APOE, APOL2, APOL3, ARHGAP11A, ARHGAP15, ARHGAP22, ARHGAP23, ARHGAP30, ARHGAP36, ARHGEF10L, ARHGEF3, ARHGEF6, ARMH1, ARSF, ARSG, ASAP3, ASCL1, ASGR1, ASIC2, ASPM, ASPNAT, ASS1, ATIC, ATP13A2, ATP1A2, ATP1B1, ATP2A3, ATP2B3, ATP2B4, ATP6V0B, ATP6V1B1, ATP6V1G2, ATXN1, AURKA, AURKB, AZIN2, B3GNT5, B3GNT7, BAIAP3, BAMBI, BAZ1A, BCAP29, BCL6, BEND4, BIRC3, BIRC5, BLM, BMP7, BMP8B, BMPER, BMPR1B, BOK, BRINP2, BRINP3, BRIP1, BSPRY, BTBD3, BTBD8, BUB1, BUB1B, BZW2, C14orf39, C17orf107, C1QL1, C1QL3, C1QTNF2, C1R, C1S, C2CD4A, C2CD4B, C2CD4C, C3, C4A, C4B, C4B_2, C4orf46, C7, CA10, CAB39L, CACNA1D, CACNA1G, CACNA1I, CACNA2D3, CACNG3, CADM1, CADM3, CALN1, CALY, CAMK2A, CAMK2B, CAMK2N1, CAMKV, CAMTA1, CAPG, CAPN5, CAPS2, CARD11, CASD1, CASZ1, CBLN1, CBS, CBX7, CCBE1, CCDC146, CCDC183, CCDC184, CCDC24, CCDC68, CCDC69, CCDC88C, CCL19, CCL2, CCL21, CCL5, CCNA2, CCNB1, CCNB1IP1, CCNB2, CCNJL, CCNL2, CCR7, CD163L1, CD2, CD37, CD3E, CD4, CD44, CD48, CD5, CD52, CD53, CD6, CD69, CD7, CD74, CD84, CD9, CD96, CDC25A, CDC42, CDC45, CDCA2, CDCA4, CDCA5, CDCA7, CDCA7L, CDH19, CDH22, CDH6, CDHR3, CDK1, CDKN1C, CDKN2D, CDKN3, CDT1, CEACAM19, CEBPA, CECR2, CELF2, CELF4, CELF6, CENPA, CENPE, CENPF, CENPH, CENPM, CENPU, CEP152, CES4A, CGN, CGNL1, CHAF1A, CHAT, CHD5, CHEK1, CHEK2, CHGB, CHODL, CHRNA3, CHRNB1, CHRNB4, CHRNE, CHST1, CIITA, CKS2, CLCN6, CLEC10A, CLEC4F, CLMP, CLNS1A, CLSTN1, CLSTN3, CLU, CMBL, CMKLR1, CNGB1, CNNM1, CNR1, CNTN1, CNTNAP2, COL20A1, COL22A1, COL26A1, COL28A1, COL4A4, COL7A1, COL9A2, CORO2A, CORO2B, CPA4, CPEB4, CPLANE2, CPLX1, CPLX3, CPNE2, CPNE7, CPNE9, CRABP1, CREB3L4, CREG2, CRIP2, CROT, CRYAB, CRYGD, CSF1R, CSF2RB, CSMD3, CTNNBIP1, CTNND2, CTSH, CTSS, CTSW, CUX2, CXXC5, CYB561, CYB5R2, CYBB, CYP3A5, CYP46A1, CYSTM1, CYTIP, DBH, DCAF4, DCANP1, DCLK3, DCTPP1, DDC, DDIAS, DDN, DDR2, DDX1, DDX39A, DEF6, DENND1C, DENND2D, DENND6B, DEPDC1B, DGKA, DHDDS, DHFR, DIPK1A, DIRAS2, DIRAS3, DKC1, DKK3, DLC1, DLGAP5, DLK1, DLL3, DLX5, DLX6, DMTN, DNAH11, DNAH14, DNAJC5G, DNAJC6, DNALI1, DNASE1L3, DNER, DNM3, DOC2B, DOCK10, DOCK2, DOCK3, DOCK4, DOCK8, DPP6, DPP7, DPYD, DPYSL3, DRD2, DRP2, DSCAM, DSCC1, DSEL, DTL, DUSP22, DUSP3, DUSP4, DYNC1I1, E2F1, E2F3, EBF1, EBPL, ECE1, ECE2, ECEL1, ECT2, EDIL3, EEF1B2, EEF1G, EEIG2, EFNB3, EFS, EIF3E, EIF4EBP1, ELFN1, ELL2, ELMOD1, ELOVL2, ELOVL6, ENTPD3, EPB41L1, EPB41L3, EPB41L4A, EPB41L4B, EPHA10, EPHA3, EPHA5, EPHB3, EPHB6, EPS15, ERAP1, ERBB3, ERCC6L, ERICH3, ETV1, ETV4, EVI2B, EXO1, EXOSC5, F11R, FABP3, FABP6, FAIM2, FAM131B, FAM13A, FAM167A, FAM174B, FAM43B, FAM47E-STBD1, FAXDC2, FBL, FBLN5, FBLN7, FBXO17, FBXO2, FBXO44, FEN1, FEV, FEZ1, FGD3, FGD6, FGL2, FJX1, FKBP10, FLNC, FMN1, FMNL1, FMO2, FMO3, FNDC5, FNDC9, FOXC1, FOXD3, FOXH1, FOXM1, FOXN4, FOXO1, FREM1, FSTL4, FUCA1, FXYD7, FYB1, FZD2, GABARAPL1, GABBR1, GABRA3, GABRA5, GABRP, GAL, GALNT14, GALNT17, GALNT3, GALNT9, GAP43, GAS7, GCGR, GCH1, GDPD5, GFRA3, GGT5, GINS1, GINS2, GJC1, GLB1L2, GLDC, GLRA2, GMDS, GMPS, GNAI1, GNB1, GNG12, GNG2, GPNMB, GPR153, GPR158, GPR162, GPR17, GPR183, GPR26, GPR85, GRB10, GRHL1, GRIN1, GRIN3A, GRIP2, GRM4, GTSE1, GUCA1A, GULP1, H2AC25, H2AX, HAND1, HAP1, HAPLN4, HBA1, HBA2, HBB, HCLS1, HECW1, HELLS, HID1, HIVEP1, HIVEP3, HJURP, HK2, HLA-DMB, HLA-DPA1, HLA-DPB1, HLA-DQA1, HLA-DRA, HLA-DRB1, HLA-F, HMGA1, HMGB2, HMGB3, HOXC10, HOXC4, HOXC6, HOXC9, HOXD10, HOXD11, HOXD13, HOXD9, HPCAL4, HPDL, HRH3, HS3ST5, HS6ST2, HS6ST3, HSD17B3, HSPA6, HSPB1, HSPB8, HSPD1, HTR1B, ICA1L, ICAM1, IGF2BP1, IGFBP5, IGFN1, IGSF1, IGSF21, IGSF9, IKZF1, IL13RA1, IL16, IL18, IL2RB, IL2RG, IL32, IL34, IL6R, IL7, IL7R, IMPDH2, INPP1, INS, INSM2, INSRR, IPO4, IQCN, IQSEC3, IRF1, IRF8, IRX5, ISLR2, ITGA3, ITGA7, ITGA8, ITGAD, ITGAL, ITGAX, ITGB2, ITK, ITM2C, ITPRIPL1, JAML, JAZF1, JPH1, KATNAL1, KCNAB2, KCNC3, KCNC4, KCND2, KCNF1, KCNH3, KCNH6, KCNJ10, KCNQ3, KCNT1, KCTD7, KIAA0319, KIAA0319L, KIAA0513, KIF11, KIF15, KIF18A, KIF18B, KIF1B, KIF20A, KIF23, KIF4A, KIF4B, KIF5A, KIFAP3, KIFC2, KIRREL3, KIT, KLF15, KLF2, KLHDC8A, KLHDC9, KLHL14, KLHL6, KLRC4-KLRK1, KLRK1, KNDC1, KRT17, KRT19, KRTAP5-1, LACC1, LAMA2, LAMA4, LAPTM4B, LAYN, LCK, LCP1, LCP2, LDHA, LDHB, LEF1, LFNG, LGI3, LGI4, LGR5, LHFPL2, LIFR, LMO3, LOC728392, LRGUK, LRRC63, LRRC7, LRRC71, LRRC8C, LRRN1, LRRTM3, LRRTM4, LSMEM1, LTB, LY6E, LY6H, LY75, LYNX1, LYZ, MAD2L1, MAFB, MAGEL2, MAL, MAMLD1, MAN1C1, MAP1A, MAP1LC3A, MAP3K20, MAP3K5, MAP4, MAP7, MAP7D1, MAPK11, MAPT, MARCHF4, MASP2, MATN2, MC4R, MCF2L2, MCM10, MCM2, MCM6, MDGA1, ME1, MFN2, MIB2, MICALL2, MIS18A, MKI67, MKNK1, MMEL1, MMP15, MMP25, MMP9, MND1, MORN1, MOXD1, MPEG1, MPST, MPV17L, MPZ, MRPL11, MTHFD2, MTSS1, MTURN, MXRA7, MYBL2, MYC, MYCL, MYCN, MYO15A, MYO6, MYO7A, MYOZ3, NALCN, NAV3, NBAS, NBPF1, NCALD, NCAN, NCAPG, NCAPH, NCDN, NCKAP1L, NCOA7, NCR3LG1, NDRG4, NEBL, NECTIN1, NECTIN3, NEGR1, NEIL3, NETO2, NEURL1, NFIB, NFKB2, NGFR, NHLH2, NHSL3, NKAIN4, NLRC5, NME1, NME1-NME2, NME2, NME4, NMU, NNAT, NOA1, NOB1, NOS1, NPFF, NPM1, NPM3, NPW, NR2F1, NR3C1, NRBP2, NRCAM, NRG1, NRP1, NRXN2, NSD2, NT5C1A, NT5DC3, NTN1, NTRK1, NTRK2, NXPH1, NXPH2, NXPH3, NXPH4, NYAP1, ODC1, OLFM2, OLFM3, OPRD1, OPTN, ORC6, OSBPL3, OTOF, P2RX3, P2RX5, P2RX6, P2RY13, PACRG, PAG1, PAICS, PALM3, PAPLN, PBK, PBXIP1, PCDH1, PCDH20, PCDH7, PCDHA1, PCDHGA11, PCDHGB6, PCDHGC4, PCED1B, PCLAF, PCLO, PCOLCE, PCSK1, PCSK2, PDE11A, PDE4DIP, PDE7B, PDGFRA, PDK1, PDLIM5, PDZD7, PDZRN3, PEAR1, PEG10, PEG3, PER3, PEX5L, PFKFB3, PGGHG, PGM2L1, PGPEP1, PHF21B, PHGDH, PHYHIP, PID1, PIF1, PIK3CD, PIMREG, PINK1, PIP5KL1, PIPOX, PIRT, PITHD1, PITPNM1, PKHD1, PKIB, PLA2G2D, PLA2G4D, PLAGL1, PLCD4, PLCE1, PLCH2, PLCL1, PLD6, PLEC, PLEK, PLEKHD1, PLEKHG4B, PLEKHG5, PLK1, PLK4, PLP1, PLPPR4, PLPPR5, PLXNA4, PLXNC1, PMP2, PMP22, PNMA8B, PNMT, POF1B, POLR1D, POLR3D, POPDC3, POU4F2, PPA1, PPAT, PPEF1, PPFIBP2, PPP1R14B, PPP1R17, PPP1R1A, PPP2R5B, PRDM2, PRDM8, PRDX4, PRELP, PRICKLE2, PRKACB, PRKAG2, PRKCB, PRKCZ, PRLHR, PROKR1, PRPH, PRPH2, PRR5, PRRX2, PRSS12, PRUNE2, PRXL2B, PSAT1, PSD2, PSD4, PTBP3, PTER, PTGDS, PTGER4, PTGIS, PTN, PTPN5, PTPRC, PTPRD, PTPRF, PTPRH, PTPRN2, PTPRZ1, PTTG1, PUS7, PVR, PYCR1, PYGM, QPCT, QPRT, RAB15, RAB26, RAB27B, RAB33A, RAB37, RAB3B, RAC2, RACK1, RAD51, RAMP3, RAP1GAP2, RAPGEF5, RASAL3, RASD1, RASL10B, RASSF4, RASSF5, RBFOX1, RBFOX3, RBM47, RBMX, RBP5, RCAN2, RCAN3, RCOR2, REEP1, REEP5, REEP6, RET, RETREG1, RFLNA, RGMA, RGMB, RGS1, RGS4, RGS5, RGS7, RGS9, RHBDL3, RHBG, RIMS1, RIMS3, RIN2, RIPOR2, RIPOR3, RMI2, RNASEH2A, RND2, RNF11, RNF150, RNF19B, ROBO2, ROBO3, RORA, RPH3AL, RPL10, RPL10A, RPL12, RPL13, RPL14, RPL18, RPL18A, RPL22L1, RPL23, RPL24, RPL27A, RPL29, RPL31, RPL32, RPL34, RPL35, RPL35A, RPL36, RPL36A, RPL37, RPL37A, RPL38, RPL39, RPL4, RPL41, RPL5, RPL7, RPL7A, RPL9, RPLP0, RPLP1, RPLP2, RPS10, RPS11, RPS13, RPS14, RPS15, RPS15A, RPS16, RPS17, RPS18, RPS19, RPS2, RPS20, RPS21, RPS24, RPS25, RPS29, RPS3, RPS3A, RPS4X, RPS5, RPS6, RPS6KA1, RPS7, RPS9, RPSA, RPUSD4, RRM2, RRP9, RSL1D1, RSPH4A, RSRP1, RTN4RL2, RUMY1, RUMY2, RUMY4, RUNDC3B, RUNX3, RUVBL1, S100A6, S100B, SACK1D, SAMD9, SANBR, SAPCD2, SASH3, SCD, SCFD2, SCG2, SCML4, SCN7A, SCN9A, SCPEP1, SCRT2, SDC3, SDK1, SELENOP, SELL, SELPLG, SEMA3D, SEMA3E, SEMA3G, SEPTIN4, SERINC1, SERINC2, SERPINA1, SERPINA5, SERPINB6, SERPINB8, SERPINB9, SERPINE2, SERPINF1, SEZ6L, SFRP1, SFXN4, SGCD, SGK2, SGO1, SGSM1, SH3GL3, SHC3, SHISA3, SHISA9, SHISAL1, SHMT2, SIGIRR, SINHCAF, SIRPA, SIX2, SIX3, SIX4, SKA3, SLAMF7, SLAMF8, SLC16A1, SLC18A1, SLC18A2, SLC1A3, SLC1A5, SLC22A3, SLC24A2, SLC25A5, SLC25A6, SLC26A11, SLC27A2, SLC29A2, SLC2A6, SLC30A3, SLC35F2, SLC37A1, SLC38A5, SLC45A1, SLC66A1, SLC6A11, SLC6A15, SLC6A2, SLC7A2, SLC7A4, SLCO2B1, SLCO3A1, SLCO4A1, SLCO5A1, SLIT1, SLITRK4, SMAD3, SMO, SNCA, SNCG, SNPH, SNRPD2, SNRPE, SNRPF, SNX10, SORBS2, SORCS1, SOWAHA, SOX10, SOX11, SOX15, SOX6, SPAG6, SPATA6, SPC24, SPINK5, SPN, SPOCK2, SPSB1, SPTBN4, SRCIN1, SRRM3, SSR4, ST3GAL1, ST6GAL2, ST6GALNAC3, ST8SIA2, STAT3, STEAP2, STEAP3, STMN2, STRA6, STUM, STX12, STX7, SULF2, SUSD5, SUV39H2, SV2B, SYBU, SYK, SYNM, SYNPR, SYT13, SYT17, SYT2, SYT5, SYT7, SYT9, TAF1D, TAFA1, TAFA5, TAPBP, TBC1D10C, TBX20, TC2N, TCF3, TCF7, TCF7L2, TCIM, TEAD4, TEK, TEKT2, TENM3, TENM4, TEP1, TERT, TEX15, TF, TFAP2A, TFAP2B, TFAP4, TFEB, TFEC, TG, TGFBR2, TGFBR3, TGIF2, TH, THEM6, THRA, THSD4, THSD7A, TICRR, TIMD4, TK1, TKT, TLL2, TLN2, TMA16, TMBIM1, TMC2, TMC8, TMCC3, TMEFF2, TMEM100, TMEM107, TMEM130, TMEM132C, TMEM158, TMEM176A, TMEM176B, TMEM255A, TMEM50A, TMEM74B, TMEM97, TMIE, TMSB15A, TNC, TNFAIP3, TNFRSF10B, TNFRSF1B, TNFRSF25, TNFRSF9, TNXB, TOM1L2, TOP1MT, TOX2, TP53, TPPP3, TPRG1L, TPX2, TRAF3IP3, TRAP1, TRH, TRIL, TRIM36, TRIM54, TRIM55, TRIM59, TRIM62, TRIM67, TRIM73, TRIM74, TRIP13, TRMT9B, TRPV2, TSPEAR, TTC39A, TTC7A, TTLL12, TTLL7, TUBB1, TWIST1, TYMS, UBASH3B, UBD, UBE2C, UBE2S, UHRF1, UNC13D, UNC5D, UNG, UPP1, UTRN, VAMP1, VAMP3, VAT1, VAT1L, VAV1, VAX2, VCAM1, VCAN, VGF, VPS13D, VPS50, VRK1, VSNL1, VSTM2A, VSTM2B, VSTM2L, VTN, VWA5A, VWCE, VWDE, WDFY4, WIPF3, WNK2, WNT4, WSB1, WSCD1, XKR4, XKR5, XRCC2, ZAP70, ZBTB12, ZBTB16, ZBTB42, ZBTB46, ZBTB7C, ZCCHC12, ZCCHC17, ZDHHC22, ZFP36, ZFPM2, ZFR2, ZHX2, ZNF121, ZNF124, ZNF239, ZNF365, ZNF436, ZNF536, ZNF560, ZNF581, ZNF587B, ZNF695, ZNF732, ZNF804A, ZNF90, ZSWIM5
Column: oncotarget-07-58022-s004.xlsx-DEmRNAs-Unnamed_1

Paper: PMC5295409
